Paper: PMC3997870
Gene lists read by software from the paper's tables and supplementary files (Rummagene). Names were converted to human gene symbols, whatever the organism studied; row order is not kept.

Column: MI2014-397815.pdf-2-Gene
Genes (19): CCR3, CCL23, CXCL1, CXCL9, CCL21, CXCL11, CCL2, CXCR2, CCL28, CCR1, CCL15, CCL19, CCR5, CXCL8, CXCL10, CXCR4, CCL5, CCL8, CXCL2
